Paper: PMC8176098
Gene lists read by software from the paper's tables and supplementary files (Rummagene). Names were converted to human gene symbols, whatever the organism studied; row order is not kept.

Column: DataSheet1.docx-0-gene
Caption: Click here for additional data file
Genes (59): CCL2 ABCC8 PPT1 CYP3A4 CYP2C9 LPCAT2 CYP19A1 PLA2G4A PLA2G1B CYP1B1 HMGCR PPARG CYP2A6 IKBKB ABCB1 PPARA TRPV1 LPL HDAC3 PLA2G2A ALDH2 SOAT1 LIPF AGTR1 PTGS1 FASN SCD CYP2D6 HDAC4 APOB LPCAT1 PNLIP CREBBP FFAR1 CRP CPT1B ABCG2 ACAT1 PPARD VEGFA LIPG SOAT2 OGA HDAC2 DGAT1 TNF ALOX5 CES1 SERPINE1 SLC33A1 MPO ACACB DGAT2 SLC46A1 BCHE CD40LG CEL LIPE PTGS2

Column: DataSheet1.docx-1-Protein
Caption: Click here for additional data file
Genes (58): LIPF PLA2G2A CYP1B1 CES1 LPCAT1 PPARA FASN DGAT1 CEL HDAC3 LIPE LPCAT2 LIPG HDAC4 SCD MPO CYP2D6 TNF VEGFA FFAR1 CYP3A4 CPT1B ACAT1 PPT1 PPARD PLA2G1B CREBBP IKBKB SLC46A1 SLC33A1 CCL2 HDAC2 SOAT2 LPL APOB PTGS2 AGTR1 HMGCR CYP2C9 DGAT2 CYP19A1 ACACB CD40LG SERPINE1 PLA2G4A PPARG ABCB1 ABCG2 CRP ABCC8 ALOX5 TRPV1 PNLIP ALDH2 PTGS1 SOAT1 BCHE CYP2A6
